Paper: PMC5834114
Gene lists read by software from the paper's tables and supplementary files (Rummagene). Names were converted to human gene symbols, whatever the organism studied; row order is not kept.

Column: mdx504.nxml--Cancer_genes_sequenced
Caption: with wild-type KRAS exon 2 tumors. Mutation rates were determined by NGS of a 5**1**  Cancer genes sequenced in tumor samples using the SuraSeq 51-gene panelPIK3R1PTCH1PTENPTPN11RB1RETSMAD4SMARCB1SMOSRCSTK11TP53
Genes (13): ABL1, AKT1, AKT2, BRAF, CDH1, CDK4, CDKN2A, CEBPA, CREBBP, CTNNB1, EGFR, ERBB2, IKBKB

Column: mdx504.nxml--Unnamed_1
Genes (13): FES, FGFR1, FGFR3, FLT3, FOXL2, GATA1, GNA11, GNAQ, HIF1A, HRAS, IDH1, IDH2, PIK3CA

Column: mdx504.nxml--Unnamed_2
Genes (12): JAK2, KIT, KRAS, MEN1, MET, MPL, NF2, NOTCH1, NPM1, PAX5, PDGFRA, VHL

Column: mdx504.nxml--Unnamed_3
Genes (12): PIK3R1, PTCH1, PTEN, PTPN11, RB1, RET, SMAD4, SMARCB1, SMO, SRC, STK11, TP53
